Gene lists read by software from the paper's tables and supplementary files (Rummagene). Names were converted to human gene symbols, whatever the organism studied; row order is not kept.

Genes (385): SEMA6A, CPB2, UGCG, TPBG, SLC7A5, LPIN2, PSD3, SLC7A10, MMP9, AMOTL1, TNFRSF6B, SLC25A2, SHROOM4, MTCL1, COL9A2, DNAJC6, ACSL4, EMP1, DKK1, PTPRG, NHS, FUOM, MAPK8IP1, CRTAC1, INMT, RASSF7, STAT3, TAGAP, MED13L, BACH1, PAGE4, SOX6, ECI1, SLC7A4, RNF112, PHACTR2, ACP4, HSPB8, CTSO, SLC6A8, CLCF1, BCL3, CRYAB, DHRS9, AHSP, ZFP64, SLC2A8, NPNT, ANXA2R, HBEGF, ZDHHC2, PRX, GPRC5B, TST, SOX9, GEM, IFNGR2, ADGRE5, CPXM2, INSR, RNF43, SGCG, RNF39, PRDM1, DUSP1, KCTD17, ITPRID2, NOD1, TNFRSF11B, PLA2G10, ACKR4, TRIM15, TMEM129, MIPEP, TENM3, PROX1, EN2, NIT2, TRAF3IP2, PPP1R3C, CTNS, INHBA, PDE3B, LTBP4, EPHB6, EVC2, PARP11, PRPSAP1, TPST1, PKP1, ARHGDIB, TRIB1, SLC16A3, MARVELD3, RAB17, IRX4, PTPMT1, SHISA2, ASIC1, EBP, BMP2, GPR173, UPK1A, TM7SF2, TMPRSS11E, PLAT, ITPRID1, DENND5B, OLFML2A, ERG28, CYYR1, TNNT3, PSAT1, NFIL3, MYOM3, C1orf210, ADAMTS5, FOSL2, GALNT15, ITPKC, SRGAP1, CCN2, BEX4, CISH, BOC, PLAUR, FDFT1, PYY, TENM2, ADAMTS3, CTSB, CXCL8, SIGIRR, SSH2, CD151, STARD13, RASSF5, FOXO6, NCOA7, MSX2, GGH, TMEM140, ABCG1, SLC20A2, MRPS18B, AQP5, SH3PXD2A, ITGB6, ESS2, OVOL2, IRS2, ASPSCR1, EGLN3, SLC25A1, NCOA2, PLEKHG1, MDFI, OSMR, BMPER, AGTRAP, ARC, RGS2, GCLC, TMEM176B, PLAC9, ANKRD1, CD276, HBM, NID1, PSRC1, PMVK, CIAPIN1, KLHL15, MCRIP2, SRPX, PDE4B, ZNF618, KBTBD6, CCN5, ADPRHL1, C1S, AIF1, RNF167, AFAP1, CCN1, DDT, IFT43, ABTB2, PFKFB3, SPP1, SLC39A11, GALNT11, DLX1, PTGES, PLLP, MVD, GLRX5, IL11, ZNF300, BPGM, RMND1, IL16, LYPD6B, BDKRB2, SBSN, NOXO1, PAX4, KCNMA1, TRERF1, EPHX1, FOLR1, AGAP2, NDRG4, CEACAM16, CTSZ, ABCC4, NOG, NR4A3, TMEM86A, PGD, PTGS1, BMP4, ATP12A, TGFA, DHCR24, SLC11A1, CHRNA9, PVR, GPC4, CXCL2, RRAD, NDUFS3, GM2A, RUNX2, MMP3, CLEC4G, STIL, HOXD11, MGAM2, DSE, CDX2, RELN, SYNGAP1, VTCN1, ERRFI1, TPRA1, MPDZ, ADM, PGRMC1, SLC1A1, SYNE4, ZNF462, ARID3B, TMEM26, FLNC, BMX, GBA1, FDX1, LGALS4, C20orf202, CCDC51, THBS1, ADAMTS1, GUCA1A, RND3, TIPARP, NELL2, ETS2, ACKR3, FANCF, ALDH1L1, MLLT3, LDLR, NFKBIZ, FGL1, TCF7, NOX4, JAK3, CA4, SCML1, AUTS2, HOXD9, ADGRL2, GAN, TMEM40, TTBK2, FDXR, GPCPD1, AHRR, GALK1, DHRS13, IGFBP3, PBX4, ZNF420, CD27, GALNTL5, FGF2, FOSL1, CHIA, BEX1, FST, SOD1, PTGER4, FSTL3, SMAD3, ALAS2, SLC19A1, RNLS, GPR137C, TRIP10, CATSPER3, WIF1, PIGH, AMOTL2, HPGD, FGD6, IL6, APOA4, FAM111B, TPRN, STARD10, PLK3, SOX4, PHLDA2, FKBP5, SLC4A7, PAQR8, ARL5B, ITIH4, SREBF2, ADAMTSL4, ANKS4B, SERPINE1, ENTPD8, CEP170, DLX5, ABCB6, CSRNP1, C12orf57, ATP10D, FRRS1, EMP2, NOS2, BICDL2, MYO1D, UROS, IL13RA1, FOXQ1, SNX8, DLX2, SCG5, UPK2, CPA1, HOXD10, PPP1R3F, EAF2, ARRDC3, SETBP1, HIP1, TMEM125, TCIM, ABCA12, MYC, TMEM176A, DHCR7, MIOX, IQCK, NR3C1, NIM1K, SPNS2, DCLK1, BSND, DNASE2, LIN7A, TOP2A, ADGRL1, TTC9, ARG1, GGACT, TMPRSS2, PARD6A, FAXDC2, NEU1, MCOLN2, HBB
Column: 40104_2019_369_MOESM1_ESM.doc-0-gene_name
Caption: the placenta between the Con treatment and PQQ treatment. As shown in Additional file **1**  Table S1. Analysis of the differentially expressed unigenes (DEGs) by RNA-seq. (DOC 644 kb)

Paper: PMC6685232
